Gene lists read by software from the paper's tables and supplementary files (Rummagene). Names were converted to human gene symbols, whatever the organism studied; row order is not kept.

Genes (9): SP5, SP8, SP9, SP3, SP6, SP2, SP1, SP4, SP7
Column: 41598_2025_Article_33217.nxml-Table_3-Security_features

Paper: PMC12835016
